Paper: PMC5103265
Source: Rummagene, which extracts columns of genes from supplementary tables. Genes are given as human symbols even where the study used another organism, and not in the table's order.

Column: srep36942-s1.docx-0-Location_ID
Caption: Supplementary Information
Genes (10): BRAF CS KRAS LZTR1 PTPN11 RAF1 RIT1 SCN10A SOS1 SOS2
